Paper: PMC9842505
Gene lists read by software from the paper's tables and supplementary files (Rummagene). Names were converted to human gene symbols, whatever the organism studied; row order is not kept.

Column: 41417_2022_537_MOESM4_ESM.docx-0-Gene_Symbol
Caption: the two genes were highly correlated. The top 20 genes were showed in Table **S1**  Supplementary tables
Genes (20): OSBP TTC8 METTL6 NDFIP1 TERF1 RAB14 ATP7A RAB6A BBS10 PAIP2 RPS6KA5 UBE2W YY1 ENPP4 TMEM168 ATP6V1C1 SELENOT YME1L1 RRM2B KIAA1143
